Paper: PMC12519858
Source: Rummagene, which extracts columns of genes from supplementary tables. Genes are given as human symbols even where the study used another organism, and not in the table's order.

Column: 12964_2025_Article_2445.nxml-Table_1-F-box_protein
Genes (65): FBXO7, FOXO1, TCEAL1, PTEN, HSF1, FBXO31, STAT3, BCL6, MCL1, KDM2B, NSD2, FBN1, FBXO43, STAT2, KRAS, MLST8, FBXO16, BAG3, BACH1, CDK4, FBXO21, BTRC, FBXL7, FBXL16, FBXO45, GGNBP2, KLF4, PHPT1, USP49, FBXW2, GSTP1, FBXO22, FBXL6, NUDT1, FBXO2, GAPDH, FBXW7, FBXO6, EGFR, KMT2D, FBXO11, FBXL18, SNAI1, FBXW11, FBXL8, RPS15A, FBXL2, CHD4, FBXO4, MAP4, FBXO28, FBXL5, MYC, HSP90AA1, SKP2, GFI1, FBXO33, FBXO8, CCNF, FBXW10, FBXL14, STK11, DUSP6, FBXL20, FBXO32

Column: 12964_2025_Article_2445.nxml-Table_2-F-box_protein
Genes (20): BTRC, FBXO15, FBXO16, FBXL14, FBXW2, FBXW8, FBXW11, FBXO31, FBXO22, FBXL2, FBXO33, FBXO8, FBXW7, FBXO28, FBXO45, FBXL8, MYC, SKP2, CHD4, FBXL7

Column: 12964_2025_Article_2445.nxml-Table_3-F-box_protein
Genes (11): SOX9, ZEB2, FBXO6, MSX2, FBXW2, IGF2BP2, FBXW7, SKP2, BRAF, YAP1, FBXO45

Column: 12964_2025_Article_2445.nxml-Table_4-F-box_protein
Genes (8): FBXO22, FBXO38, FBXL20, FBXO7, FBXO44, FBXO11, FBXW7, BTRC

Column: 12964_2025_Article_2445.nxml-Table_4-Substrate
Genes (6): FGL1, CIITA, YAP1, NFATC2, PFKP, CD274
